Paper: PMC11190765
Source: Rummagene, which extracts columns of genes from supplementary tables. Genes are given as human symbols even where the study used another organism, and not in the table's order.

Column: jcav15p3766s1.pdf-0-Gene
Genes (42): A2M, ACKR1, ADIRF, AQP1, ARHGAP29, CAV1, CAVIN1, CAVIN2, CCL21, CLDN5, CLEC14A, CLU, CTNNAL1, ECSCR, EGFL7, ENG, ENPP2, EPAS1, ESAM, FCN3, GNG11, GPX3, HYAL2, ID1, ID3, IFI27, IFITM3, IGFBP4, IGFBP7, MGP, NHERF2, PECAM1, RAMP2, RAMP3, SPARC, SPARCL1, TFPI, TIMP3, TM4SF1, TMEM100, TNFSF10, VWF

Column: jcav15p3766s1.pdf-1-SOCS3
Genes (44): ACVRL1, APP, BCAM, BST2, CA4, CALCRL, CALD1, CAV2, CCL2, CD59, CD93, CDH5, CNN3, COL4A1, CRIP2, DNASE1L3, EDN1, EMCN, EMP2, FKBP1A, HES1, HLA-E, HSPG2, ICAM2, IL33, ITM2B, LDB2, NFIB, NNMT, NPDC1, PCDH17, PDLIM1, PLVAP, POSTN, PRSS23, PTPRB, RDX, RNASE1, S100A16, SPTBN1, TCF4, TSC22D1, TSPAN7, VAMP5

Column: jcav15p3766s1.pdf-2-CCDC85B
Genes (45): ACE, ADGRF5, ADGRL4, CCN2, CD34, COL4A2, DEPP1, EDNRB, EFNB2, EMP1, ETS2, FAM107A, FAM167B, FLT1, FXYD6, GBP4, ITM2A, JAM2, KLF4, LIFR, LYVE1, MARCKSL1, MGST2, MMRN1, NOSTRIN, NOTCH4, NRN1, PALMD, PODXL, PRCP, RAB11A, RHOC, ROBO4, SERPINB6, SH3BP5, SLC6A4, SLCO2A1, SNCG, STOM, STXBP6, TGM2, THBD, TIE1, TM4SF18, YBX3

Column: jcav15p3766s1.pdf-3-RGS5
Genes (45): AKAP12, ANGPT2, BMPR2, BTNL9, CD151, CD36, COX7A1, CX3CL1, CYYR1, DIPK2B, FAM43A, FRY, FSCN1, GAS6, GIMAP7, GPIHBP1, GPR146, HEG1, IFITM2, ITGB1, LAPTM4A, LEPR, LMCD1, LMO2, LUZP1, MARCKS, MMRN2, MYCT1, MYH9, PHACTR2, PLK2, PPFIBP1, PTMS, S100A13, SEC14L1, SERPINH1, TCEAL9, TCIM, TGFBR2, TINAGL1, TMEM204, UACA, VIM, WARS1, WWTR1

Column: jcav15p3766s1.pdf-4-KANK3
Genes (44): ADGRL2, APOL3, ARL2, BEX3, CCL14, CDC37, CRIM1, DLC1, ECE1, ERG, ESM1, FOXF1, GALNT18, GATA2, GIMAP8, GJA1, GJA5, GSN, HEY1, HLA-B, HTRA1, IL6ST, ITGA6, JCAD, KCTD12, LAMA4, LEPROT, LIMS2, LXN, MCAM, MEIS2, NFIA, NPR3, PKIG, RAB13, RBP1, SOX18, SOX4, SOX7, TJP1, TMEM255B, TSPAN12, VIPR1, ZNF503

Column: jcav15p3766s1.pdf-5-PROCR
Genes (45): CAVIN3, CYTL1, DPYSL3, EFNA1, ELK3, EPB41L2, FCGRT, FERMT2, GIMAP1, HHEX, IL3RA, ITGA1, ITGA5, KDR, LAMB2, LHFPL6, LRRC32, MAOA, MEF2C, MYL12B, MYL9, NDRG2, NECTIN2, NES, NR2F2, PCDH12, PLPP3, PLS3, PLXND1, RAPGEF5, RASIP1, RCN1, RGL2, RGS3, RHOJ, RPL23A, RPLP1, RPS15A, RPS2, S1PR1, SCARF1, SEMA6A, SOCS2, TEK, TMEM88

Column: jcav15p3766s1.pdf-6-RPL41
Genes (45): CARHSP1, CCND1, CD320, CD37, CD44, CD48, CD52, CD53, CLIC4, CORO1A, CTNND1, CXCR4, CYBA, DSTN, EPHX1, FDPS, FOS, GIMAP4, GNAI2, GPSM3, GUK1, HCST, HLA-A, HLA-C, INSR, ITGB2, LAPTM5, LSP1, LTB, NCOR2, PABPC1, PTPRC, RAC2, RALB, RGS10, RHOB, RPL28, RPL39, RPLP2, RPS27, RPS29, RPSA, TIMP1, TPM4, TSPAN4

Column: jcav15p3766s1.pdf-7-VAMP3
Genes (44): ACAP1, ACTN4, ALOX5AP, CCN1, CD2, CD3D, CD3E, CD69, CELF2, CFAP20, CYB5R3, CYTIP, DUSP6, EGR1, EID1, EVI2B, EZR, FYB1, IER2, IFNGR1, IL2RG, LCP1, LDHB, LIMD2, LITAF, MAGED2, NRP1, PRMT1, PRPSAP1, RALA, RGS1, RNASET2, RPS10, RPS21, S100A4, SERTAD1, SFTPC, SH3BGRL3, STK17B, TSTD1, TUBA1A, UCP2, VWA1, YWHAE

Column: jcav15p3766s1.pdf-8-MYO6
Genes (43): ARGLU1, ARHGAP18, BIN2, C1orf162, CAPG, CCL5, CD27, CD3G, CD7, CLEC2D, COTL1, CRIP1, CST7, CTSC, CTSS, CYRIB, DUSP2, EFEMP1, EMP3, EVL, FABP4, FABP5, FOSB, GADD45B, GPR183, HCLS1, IFIT3, LAP3, LCK, PLAC8, PLP2, RGS2, RHOH, SAMSN1, SCGB1A1, SPINT2, SPRY1, STK17A, TBC1D10C, TFF3, TRAF3IP3, VAMP8, ZFP36

Column: jcav15p3766s1.pdf-9-TSC22D3
Genes (43): ACP5, AGR2, AIF1, AREG, ARL4C, ATP1B1, BTG1, CCL3, CCL3L3, CCL4, CCL4L2, CCR7, CD247, CD79A, CLDN4, COXFA4L3, CPE, CTSW, ELF3, FCER1G, FCGR3A, GZMA, GZMM, HPGD, ICAM1, IRF1, KLRB1, KRT19, LAT, LST1, MGST1, MS4A1, MS4A6A, MUC1, NKG7, PTPN7, RGCC, S100A9, SELL, SERPINA1, TNFAIP3, TYROBP, WFDC2

Column: jcav15p3766s1.pdf-10-CEACAM6
Genes (38): APOC1, APOE, C1QC, CD68, CFD, CREM, CSTB, CTSB, CTSD, CXCL8, FTH1, FTL, G0S2, GNLY, GZMB, GZMH, GZMK, HLA-DQA1, HLA-DQB1, IL1B, JCHAIN, KLRD1, KRT18, KRT7, KRT8, LYZ, MT1X, NAPSA, PRF1, S100A11, S100A14, S100A8, SCGB3A1, SCGB3A2, SFTA2, SFTPB, SLC34A2, SPP1

Column: jcav15p3766s1.pdf-11-ID
Genes (13): ADM, AREG, CD37, CD48, CXCR4, CYTIP, ITGB1, LST1, PRMT1, PTPRC, RAB11A, TNFRSF1A, YWHAE
